Source: Rummagene, which extracts columns of genes from supplementary tables. Genes are given as human symbols even where the study used another organism, and not in the table's order.

Genes (19): BIRC5, CENPM, CCL19, BUB1B, CDC20, CDK1, CEP55, CXCL10, ASF1B, ASPM, CDCA8, BCL2A1, CCL3, CDKN3, CCL5, CDCA3, CD38, CENPF, CFH
Column: CUP-42-244-s003.doc-0-ARPC2; CUP-42-244-s005.doc-0-ARPC2
Caption: Table S1. List of the 79 candidate biomarker genes  Click here for additional data file

Genes (17): CXCL9, CXCL13, HLA-DMA, HLA-DPB1, HCLS1, HLA-E, FN1, GDF15, JCHAIN, FOXM1, HLA-DPA1, FABP7, DLGAP5, IFI6, DTL, HEY1, HLA-DRA
Column: CUP-42-244-s003.doc-0-CXCL12; CUP-42-244-s005.doc-0-CXCL12
Caption: Table S1. List of the 79 candidate biomarker genes  Click here for additional data file

Genes (19): LCP2, KIF11, KIF20A, POU5F1, ITGB2, PBK, MCM10, PHACTR1, PCLAF, ORC6, NCOA3, NUSAP1, PECAM1, KRT15, PRAME, PLK1, PHIP, NR4A1, IRF4
Column: CUP-42-244-s003.doc-0-IRF1; CUP-42-244-s005.doc-0-IRF1
Caption: Table S1. List of the 79 candidate biomarker genes  Click here for additional data file

Genes (17): WNT2, RAD51, SKA1, WIF1, TK1, TOP2A, SOCS3, RAD54L, PTTG1, SPP1, PTPN22, SELL, RGS1, PTPRC, PTN, S100A9, RRM2
Column: CUP-42-244-s003.doc-0-PRC1; CUP-42-244-s005.doc-0-PRC1
Caption: Table S1. List of the 79 candidate biomarker genes  Click here for additional data file

Genes (40): PTN, LCP2, SELL, HLA-DRA, CENPF, S100A9, PECAM1, HCLS1, DLGAP5, ITGB2, PTPN22, SPP1, FABP7, CXCL9, CXCL10, SKA1, PHACTR1, MCM10, PRAME, CEP55, JCHAIN, CD38, CCL5, CXCL13, RRM2, HLA-DMA, IRF1, IFI6, DTL, HEY1, RGS1, CCL3, BCL2A1, CFH, FN1, KRT15, PBK, PTPRC, PLK1, FOXM1
Column: CUP-42-244-s005.doc-1-Gene
Caption: Appendix S1. Supplemental methods and results  Click here for additional data file

Paper: PMC6681167
